Paper: PMC8281680
Source: Rummagene, which extracts columns of genes from supplementary tables. Genes are given as human symbols even where the study used another organism, and not in the table's order.

Column: Table_4.xlsx-mul-Multivariate_analysis_of_expression_levels_of_6_overlap_gene_with_overall_survival_as_dependent_variable
Caption: significant ability to prognosticate NSCLC (HR > 1, P < 0.05; Figure 7B and **Table S4**)  Click here for additional data file
Genes (6): A1CF ALDOA BEST3 HOXC4 PDGFB VEGFC

Column: Table_3.xlsx-uni-Univariate_analysis_of_expression_levels_of_49_overlap_gene_with_overall_survival_as_dependent_variable
Caption: of 49 genes were found to be related to OS in NSCLC patients ( **Table S3**)  Click here for additional data file
Genes (49): A1CF ALDOA ANKRD33B BEST3 CAV1 CCNA2 CENPU COL1A1 CREG2 DARS2 DLX2 E2F7 ENTPD7 EPHB2 FHL2 GNPNAT1 GREM1 HOXC4 HOXD11 IGF2BP1 KIF2C LDHA LY6K MUC2 NCAPG2 PABPC1 PCSK9 PDGFB PKM PSG3 RHCG S100A16 SACK1H SERPINA4 SFRP1 SGO1 SHCBP1 SLC16A1 SLC6A17 SLC7A5 STRIP2 STYK1 THBS1 TK1 UBE2S UHRF1 UNG VEGFC ZC3H12C
